Paper: PMC7359334
Source: Rummagene, which extracts columns of genes from supplementary tables. Genes are given as human symbols even where the study used another organism, and not in the table's order.

Column: 41467_2020_17238_MOESM9_ESM.xlsx-List_genes_cluster4-AAED1
Caption: H3K27me3 density highlighted further differences between human and Xenopus (Fig. 7b and Supplementary Data **6**)  Supplementary Data 6
Genes (887): AASDHPPT, ABHD1, ACTL7A, ACTL7B, ACTR1A, ADAD1, ADAM20, ADAMTS13, ADAT1, ADIPOR2, AFG2B, AGAP4, AGAP5, AGAP6, AGAP9, AGBL3, AK6, AKAP19, AKAP3, AKIRIN2, AKR1C2, ALG2, AMFR, ANKAR, ANKRD28, ANKRD36, ANKRD36B, ANKRD36C, ANKRD53, ANP32B, ANTXRL, AP5M1, APMAP, ARF4, ARHGAP28, ARIH1, ARL2BP, ARL4D, ARMH1, ARPC5L, ARPP19, ASB17, ASNS, ATG2B, ATMIN, ATP11B, ATP1B3, ATP6V1C1, ATP6V1D, ATP6V1F, ATPAF1, AZIN2, BAG1, BAG5, BBS1, BCAP29, BCL10, BCL2L11, BLCAP, BMI1, BOD1L2, BOLA2, BOLA2B, BRAF, BRD2, BRINP3, BRK1, BTG1, BZW1, C10orf120, C10orf62, C11orf42, C11orf65, C11orf71, C12orf60, C16orf78, C16orf82, C17orf100, C18orf32, C18orf54, C1QL4, C1orf174, C20orf141, C20orf173, C21orf91, C22orf42, C3orf80, C4orf36, C5orf46, C5orf52, C5orf58, C6orf163, C6orf62, C8orf88, C9orf50, CA8, CACUL1, CALR3, CAPZA1, CAPZA3, CARNMT1, CAST, CATSPER3, CATSPERH, CBLB, CBX3, CBY2, CBY3, CCDC121, CCDC126, CCDC174, CCDC179, CCDC184, CCDC185, CCDC186, CCDC196, CCDC197, CCDC28A, CCDC47, CCDC54, CCDC66, CCDC70, CCDC77, CCDC82, CCIN, CCL14, CCNY, CCT2, CD55, CDC26, CDC40, CDC42SE1, CDKN1B, CDKN2A, CDKN2AIP, CDS2, CENPV, CEP112, CEP295, CEP76, CEP95, CERT1, CFAP100, CFAP210, CFAP276, CFAP68, CFAP97D1, CHCHD5, CHCT1, CHD1, CHIC2, CHMP1B, CHMP5, CHPT1, CIBAR1, CIMIP6, CIMIP7, CLCN3, CLK4, CLMN, CLP1, CLPX, CMTR2, CNOT8, CNPY2, COA5, COMMD3, COMMD3-BMI1, COX4I1, COX6C, COX8C, CPNE8, CREB3, CREM, CRISP2, CRKL, CRLS1, CSNK2A2, CSRNP1, CTAGE1, CTAGE15, CTDP1, CTDSPL2, CUL1, CXXC1, CYB561A3, CYB5D1, CYB5R4, CYLC2, CYP1B1, CYP26C1, CYP2R1, CYP51A1, CYSTM1, DAD1, DCDC1, DCTN6, DCUN1D3, DDAH2, DDX20, DDX27, DDX5, DEMA1, DENND6A, DEPDC7, DERL3, DESI1, DGCR6, DHFR2, DHX57, DIO2, DLX2, DLX6, DNAAF3, DNAAF9, DNAH6, DNAJA1, DNAJB7, DNAJB9, DNAJC14, DNAJC24, DNAJC4, DNAJC5B, DNAJC9, DND1, DPH3, DPM1, DPY19L1, DPY19L2, DPYSL5, DRAM1, DRC8, DSE, DUSP1, DUSP14, DUSP3, DYNLL1, DZANK1, EAF1, ECRG4, EFCAB10, EFCAB11, EFCAB12, EIF1B, EIF2S1, EIF2S2, EIF3A, EIF3I, EIF4G2, EIF6, ELOA2, EP300, EQTN, ERH, ERI1, ERICH2, ETFRF1, ETV1, EVA1C, EVX1, EVX2, EXOC5, EXOSC3, EXOSC8, FAHD2A, FAHD2B, FAM149B1, FAM161B, FAM170B, FAM181A, FAM209A, FAM220A, FAM241B, FAM53C, FAM76B, FAM81B, FAM8A1, FAR1, FBXL2, FBXO33, FBXO34, FBXO36, FBXO39, FBXW2, FDX1, FDXACB1, FER1L5, FHAD1, FICD, FILIP1L, FIMP1, FKBP3, FKBP7, FLOT2, FNDC4, FNDC8, FRAT1, FRAT2, FRRS1L, FRYL, FSCN3, FTMT, GABARAPL1, GARIN1A, GARIN1B, GARIN2, GARIN6, GCKR, GDPD5, GGH, GGNBP2, GHITM, GINS1, GLRX2, GLRX5, GLUL, GMCL1, GNG5, GNS, GOLGA2, GOLGA6A, GOLGA6B, GOLGA6C, GOLGA6D, GOLGA6L1, GOLGA6L10, GOLGA6L22, GOLGA6L4, GOLGA6L6, GOLGA6L7, GOLGA6L9, GOLGA8A, GOLGA8B, GOLGA8J, GOLGA8M, GOLGA8N, GOLGA8O, GOLGA8R, GOLGA8T, GON7, GPAT4, GPI, GPN1, GPR135, GPR176, GPR18, GPR85, GPSM2, GPX1, GRM3, GSTK1, GSTO1, GTF2E2, GTF2F2, GTF2IRD2, GTF2IRD2B, GTSF1, GTSF1L, GUCA1A, GUCD1, H1-4, H1-7, H2AC11, H2BC11, H3-3A, H3-5, H3C3, HABP4, HACD3, HAPSTR1, HARBI1, HAS2, HAUS3, HEMGN, HEMK1, HERC1, HERPUD2, HINT3, HMGN1, HMGN2, HNRNPA1, HNRNPA2B1, HNRNPC, HNRNPF, HNRNPH1, HNRNPU, HOOK1, HOXC4, HSPA1A, HSPA1L, HSPA4L, HYPK, ICA1, IDI1, IFNGR2, IFRD1, IFT172, IFT43, IFT57, ILK, ING1, INKA2, IPO5, IQCF3, IQCF5, ISG20L2, ISLR2, ITPRIPL1, IVNS1ABP, JMY, JRKL, JUN, KBTBD12, KBTBD7, KCNIP2, KCNJ13, KDM5A, KDM5B, KHDRBS3, KIAA0753, KIAA1586, KIF24, KIF2B, KIFBP, KLF11, KLF17, KLF4, KLF5, KLF9, KLHDC3, KLHL11, KLLN, KNTC1, KPNA3, KRT33A, KRTDAP, LAPTM4A, LATS2, LELP1, LENG8, LHX4, LIAS, LIPE, LMNTD1, LPAR3, LPGAT1, LRP11, LRRC36, LRRC37A, LRRC37A2, LRRC52, LRRC63, LRRC72, LRRC74A, LRRC8C, LRRC9, LRRFIP2, LRRIQ1, LRTM3, LTAP1, LTN1, LYLDT1, LYRM1, LYSMD2, MAB21L1, MAEL, MALSU1, MAPK6, MAPKBP1, MARCHF5, MARCKS, MATCAP1, MATCAP2, MBD4, MBTD1, MCFD2, MCL1, MCM4, MED13, MED31, MEST, METTL14, METTL6, MEX3B, MEX3C, MFAP3L, MFSD11, MIF, MIF4GD, MISFA, MITD1, MMS22L, MOCS3, MOGS, MORN2, MOSPD3, MPC2, MPLKIP, MRC2, MRFAP1, MRPL18, MRPL9, MRPS12, MRPS18B, MRPS7, MS4A6E, MSTO1, MT2A, MTF1, MTMR6, MVK, MYCBP, MYO9A, NAA38, NABP1, NATD1, NCK2, NDUFA8, NDUFB6, NEDD1, NFKBIB, NFKBIZ, NFX1, NLK, NNAT, NOAZFP, NPIPA1, NPIPA2, NPIPA8, NR4A1, NR4A2, NRBP1, NSUN4, NT5C1B, NUCB2, NUDT2, NUDT21, NUDT22, NUP107, NUP214, NUP42, NUPR1, NUPR2, OAZ3, OBI1, ODF1, OGFOD1, OR2H1, OR2H2, OSCP1, OTUB2, OVCA2, OXNAD1, OXR1, PABPN1, PAIP2, PAQR3, PAXBP1, PCF11, PCNA, PCNX4, PDCL3, PDLIM4, PDP1, PDZD9, PENK, PEX5, PFN2, PGBDF, PHETA2, PHOSPHO1, PHOSPHO2, PIGB, PIGBOS1, PIGC, PIK3R3, PKLR, PKM, PLB1, PLEKHO1, PLPP6, PLSCR2, POFUT4, POLI, POLR1H, POLR2M, POLR3C, POU2AF3, PPIA, PPM1A, PPM1D, PPM1J, PPP1R11, PPP2R2C, PPP2R5E, PPTC7, PPWD1, PRAC1, PRAC2, PRH1, PRKAR1A, PRSS54, PRSS57, PRSS58, PSMA4, PSMD6, PSMD9, PSME3, PSME3IP1, PSMG2, PTCH1, PTPN20, RAB3IL1, RAB3IP, RABIF, RAD17, RAD21L1, RAD23B, RANBP2, RBM5, RBM7, RCAN1, RDM1, RERE, RGN, RGPD2, RGPD3, RGPD5, RGPD8, RIMKLB, RIOX1, RLF, RLIG1, RNASE11, RNF103, RNF139, RNF14, RNF141, RNF44, RNF6, RNFT1, ROPN1, ROPN1B, RPL27A, RPL41, RPL9, RPS13, RPS25, RSPH14, RSRC2, RUNX2, S1PR5, SATL1, SAV1, SAYSD1, SCAND1, SCD, SDHAF3, SEC24C, SELENBP1, SELENOI, SENP7, SENP8, SERF2, SERINC4, SERP1, SETD9, SHOX, SHOX2, SINHCAF, SIRT2, SIX4, SLC16A1, SLC35A4, SLC35A5, SLC35C1, SLC36A1, SLC38A6, SLC60A2, SLC71A1, SLFNL1, SLX1A, SLX1B, SMC6, SMDT1, SMIM12, SMIM13, SMIM14, SMOX, SMPD1, SNAPC1, SNAPC3, SNRPE, SNRPF, SNX12, SNX13, SOCS7, SOD1, SOFU1, SOX30, SPACA1, SPACA7, SPATA1, SPATA12, SPATA19, SPATA31C1, SPATA31C2, SPATA31D1, SPATA31D3, SPATA31D4, SPATA31F1, SPATA31F3, SPATA31G1, SPMAP1, SPMIP4, SPMIP5, SPMIP6, SPMIP9, SREK1, SRSF1, SRSF2, SRSF3, SRSF5, SRSF7, SSMEM1, SSX2IP, STARD3NL, STK17A, SUV39H2, SVIP, TAF9, TAGLN2, TBC1D26, TBC1D3, TBC1D3B, TBC1D3C, TBC1D3E, TBC1D3F, TBC1D3H, TBC1D3I, TBC1D3K, TBC1D3L, TCEANC2, TDP1, TEKT2, TEKT5, TENT5C, TESK1, TEX22, TEX38, TEX46, TEX55, TF, TFAM, TGIF1, THAP11, THAP5, THAP8, THEMIS2, THG1L, TINF2, TIPARP, TLE3, TM7SF2, TMCO4, TMEM121B, TMEM138, TMEM139, TMEM150A, TMEM184B, TMEM214, TMEM233, TMEM247, TMEM41B, TMX3, TNFRSF1B, TOM1, TP53TG3D, TRAPPC4, TRAPPC6B, TRARG1, TRH, TRIM17, TRIM27, TRIM36, TRIM41, TRIM58, TRMT44, TROAP, TSC22D1, TSPY8, TSPYL2, TSPYL4, TSSC4, TSSK4, TTBK1, TTC23, TTC31, TUBA1A, TUBA4A, TUBB6, TUBE1, TXNDC17, TXNDC2, TYSND1, TZMP1, UBB, UBE2A, UBE2D2, UBE2D3, UBE2I, UBE2T, UBN1, UBQLN2, UBR7, UBTD1, UBXN2B, UFD1, UGGT1, ULK3, UQCC6, UQCRB, USP44, USP45, USP5, USP9Y, UTP15, VARS1, VCF1, VCPKMT, VPS33B, VWA2, VWA3A, VWA3B, WBP1, WBP2, WRAP53, WRNIP1, XPNPEP3, YOD1, YWHAZ, YY1AP1, ZAP70, ZBED5, ZBED8L, ZBTB20, ZBTB25, ZC2HC1C, ZC3H10, ZC3H11D, ZC3H14, ZCCHC7, ZFAND2B, ZFAND6, ZFC3H1, ZFP36, ZFP36L1, ZHX2, ZMAT5, ZNF177, ZNF20, ZNF24, ZNF253, ZNF280B, ZNF287, ZNF345, ZNF451, ZNF474, ZNF490, ZNF512B, ZNF513, ZNF514, ZNF566, ZNF570, ZNF577, ZNF621, ZNF706, ZNF721, ZNF790, ZNF792, ZNF813, ZNF821, ZNF829, ZNHIT3, ZNHIT6, ZNRF1, ZSCAN26

Column: 41467_2020_17238_MOESM11_ESM.xlsx-Genelist_K4me3_HMD80_human-ANKRD36
Caption: H3K27me3 (320 genes) around their TSSs (i.e., BMI1, TBX3, Fig. 7c and Supplementary Data **8**)  Supplementary Data 8
Genes (107): ARL13A, ATAT1, ATXN7L2, BCS1L, BMI1, BRD2, CARMIL1, CCDC166, CCL18, CDH2, CEP135, CEP68, CLIC1, COL2A1, COMMD3, COMMD3-BMI1, CTDP1, CYP2D6, DCDC2, DDAH2, DERL3, DHX16, DNAJA3, DTD2, DUSP23, DXO, E2F2, EARS2, EFHC2, ERO1A, FAM107A, GALNT16, GPSM3, HDAC6, HENMT1, HLA-G, HSD11B1L, HSP90AA1, HSPA1A, HSPA1L, INTS6, ITGAV, ITPR2, ITSN2, KCNA6, KLHDC10, LILRB1, LPCAT4, LRRC73, LY6G6C, MAPK11, MICOS13, MPIG6B, MRPS18B, NBN, NFKBIZ, NMD3, NOTCH4, NSF, NSMCE3, OR2H1, OR2H2, PCBP1, PCDHGA5, PCDHGB2, PHETA2, PHF21B, POLR1H, PPP1R10, PPP1R11, PPP2R2C, PRRC1, PRRC2A, RASA1, RIBC1, RNF151, RNF39, RPS2, SDHA, SENP7, SHB, SMC1A, SMDT1, SMN2, SOWAHC, SPMIP8, SPOPL, SPPL2C, TAF3, THRB, TMEM65, TNPO1, TRIM27, TSBP1, TSPAN11, UBFD1, USP14, VARS1, VCL, VPS36, WHR1, ZBED4, ZDHHC1, ZMYM2, ZNF142, ZNF281, ZNF852

Column: 41467_2020_17238_MOESM11_ESM.xlsx-Genelist_K27me3_HMD80_human-ADAMTS12
Caption: H3K27me3 (320 genes) around their TSSs (i.e., BMI1, TBX3, Fig. 7c and Supplementary Data **8**)  Supplementary Data 8
Genes (245): ABTB3, ADCY8, ADGRL3, AGRN, ALDH3A2, ANXA2, AP1S3, APBB2, ARHGEF10, ARHGEF37, ASB2, ATP8B4, ATXN1, BARHL2, BCL11B, BEST4, BICD1, BPHL, BSND, C11orf87, CA10, CACNG6, CADM2, CALCR, CAPRIN2, CCNP, CD8A, CDC14C, CDX4, CEMIP, CFAP90, CLIC1, CLRN1, CNTN5, COL13A1, COPS7A, CORO6, CPLX2, CPOX, CR1, CRPPA, CSRP2, CTDSP2, CTNNA2, CYFIP1, CYP11B1, CYP4F11, DDAH2, DEFB104B, DEFB109B, DEFB130A, DENND1C, DGKG, DMRT1, DNAJC6, DPF3, DPP4, DRD5, DST, DUOX1, DUSP4, EBF1, EFCAB14, EFHD1, EGR3, EHD3, EMX2, EN1, ENPP5, ESR1, EVC, EVC2, FAM162B, FCRLB, FGF12, FOXA2, FSTL1, GABBR1, GABRG3, GALNT13, GAREM2, GEMIN6, GFI1, GP5, GRIK4, GSTM5, GSX1, GUCA2A, H3-3A, HIGD1A, HLA-DQB2, HLA-F, HMX2, HOXB5, HOXB8, HPS3, HTR1B, IDUA, IFIH1, IFNL4, IL1RAP, IQGAP2, JARID2, KCNC4, KCND3, KCNE3, KCNK13, KCNS3, KCTD15, KIF13A, KRT6A, KRTAP2-1, LATS2, LDLRAD2, LHX5, LIG1, LILRB1, LIN54, LOC728392, LRRC25, LRRTM1, LTBP4, MAP2K5, MCOLN1, MFGE8, MNX1, MOCOS, MRPS21, MSRB2, MTAP, MTUS2, MXI1, MYO16, MYT1, NAALAD2, NBPF10, NBPF9, NIBAN3, NIPAL1, NLRP1, NOPCHAP1, NOS1, NPAS3, NR2E1, NR2F2, NRM, NTRK2, OPCML, OR10C1, OR12D2, OR2T1, OR2T2, OR51Q1, OR8H1, OR8K3, OSMR, OTX2, P2RY6, PAX5, PAX6, PBX1, PCDH15, PCDHB1, PDGFRL, PDLIM7, PIK3R1, PKLR, PLG, PLPPR1, PPP1R13L, PRB3, PRIMA1, PROM1, PTPN14, PTPRC, PTPRK, PTPRZ1, RAPGEF4, RASL12, RASSF3, RBPMS, RERGL, RIMS1, RIPOR1, RNPEP, ROBO2, RPS6KA2, RUMY2, RUNX1, SALL1, SCN3B, SFRP1, SIDT1, SKIDA1, SKOR1, SLC6A7, SLC9A9, SLCO4C1, SLIT3, SLITRK5, SMOC2, SNPH, SNTG1, SORBS2, SPATA18, SPRED2, SPRY1, SPRY4, SRGAP2C, STX10, STX3, SUN3, SYT17, SYT2, SYT7, SYTL1, TAPBP, TBX3, TCF24, TESPA1, TFPI2, TGFB2, TLX1, TMEM181, TMEM26, TNFRSF1B, TOX, TPO, TRIM21, TRIM27, TRIM5, TRIM58, TTYH1, TUBB2A, USP18, VSX1, ZDHHC14, ZEB2, ZMYM1, ZNF254, ZNF311, ZNF32, ZNF705D, ZPLD1, ZSWIM9
